Source: Rummagene, which extracts columns of genes from supplementary tables. Genes are given as human symbols even where the study used another organism, and not in the table's order.

Genes (564): CMSS1 TPTE2 TAS2R7 CUX1 DYNLRB2 GP5 BTC JAM3 EYA3 SHOX2 EXOC6 ERAS MMS19 ARID3A ANXA6 DGKH LAP3 DNMT3B EPHB2 SIAH2 FOXE3 MEN1 RCAN1 EFNB2 GTF3C4 CPVL RUFY1 CPT2 LEF1 GORASP2 SYNGR3 ST8SIA1 PRKCZ BAZ2A TRIM8 SLIRP RDH8 STIM2 SSTR2 PCDHGC3 ITSN2 CD200 TIMP2 HNRNPU UBE3A RNASE6 STT3B CARD11 ITGB3BP MCM2 DDX41 ENTPD6 CDX2 NDFIP1 YWHAG EPB41L4B CCDC8 WNT5A EYA2 SLC16A12 SLC13A2 CLRN1 TLK1 OSBPL8 ERCC5 BARX2 HGF EPHB3 ZNF282 EHD2 AKAP1 NHERF2 KCNH8 SLC12A7 ASPSCR1 IFNGR1 DST VPREB1 YBX2 CCAR1 H4C16 LACTB THYN1 ATP6V0D1 TPPP SCAMP2 FAM167A H2BC3 TTC12 CCN2 LCN12 CCNJ TMPRSS2 ANKRD45 GALNT14 PARVA ITPA CLOCK ZNF670 LAIR1 SARM1 PTPRK RELCH CD276 GAMT SLC25A11 PDIA2 GCH1 OCLN ADAM23 KLHL3 RBBP4 WDR64 SURF2 EREG TSPAN5 UBE2V2 WNT8B USP6NL PDGFC H4C4 B4GALNT3 DYNLT5 TSSK2 TNFRSF1B CHL1 CATSPERE KLF4 SIX1 MANF LAT2 GRIK4 BACE1 ADAMTS3 TMLHE POU4F1 YAP1 PDE8A HMBOX1 AKR1C3 AMH CRYGC CDC23 GALNT11 PLOD1 ACHE KCNMB4 TCF4 TOR2A DKK2 PDX1 SSTR1 ADGRA3 STX3 FN3K CHRDL2 ERCC6 ANKLE1 MKRN2 EMX1 FOXO3 SULT4A1 ZCCHC24 ANOS1 LRRC8E CENPU DNAJC4 GJB2 ZNF696 GPR176 GPR39 PABIR1 KHDRBS2 CYFIP1 CERS4 MAP2K7 IFNW1 SPAG6 PRSS12 PTPRE TAFA2 ZNF480 APOC3 COL9A2 CPXM2 RDX PDXK SCFD1 MAPK6 FANCC PCBP2 HOXA13 MRGPRX2 P2RY11 MMP27 PHACTR4 GSTM3 KCNE1 YES1 CRY1 MRPL44 SHOC1 PTF1A CIDEC SELENOP FYCO1 FAM3C OTULINL BRPF1 RUSC2 TMEM130 OMA1 ZNF570 CDCP1 ACCS MTAP LMNA SCYL1 POU3F2 E2F4 NOP58 CAPZA1 BAG3 SMARCE1 ARSD TFRC STAC3 ALG12 DHCR24 SNX29 MT1E PKIA DNAH10 ITGA10 ZNF254 SP8 PER1 TATDN2 ARAF TEAD4 ETF1 STK3 OXTR DCTN4 INHBB GNG10 XIRP1 C6orf136 MYC GAS2L3 PRMT1 ADAMTS5 TYMS PCSK6 RHOB ROMO1 UGGT1 AP4M1 HAX1 NOP14 CTSW PIAS1 LHFPL6 SAMD7 RORB NTNG2 TFAP2C STK40 LGALS12 CPT1C PLA2G2F NUP107 POLR3E TNFRSF4 XAGE2 MYRIP SRXN1 MAGI1 DSC2 MAGI3 IL20RB ARF1 TNFSF13B USH1C ZNF85 VTCN1 PTK2 GPR35 DSP GID4 CBR1 NECTIN2 HABP4 LRRTM3 GAST GRK3 KRT35 KRT36 MTNAP1 PITX3 CTSV GPR32 LMAN2 LYST DENND3 MATN3 EIF3H PPARGC1B KLHL28 CFP PRKDC MND1 EPB41 SDAD1 IGFBP4 PEX5L ONECUT2 PROS1 CHCHD6 NR1I3 IGFBP2 ERBB3 ZNF566 PLXND1 SH3GLB2 CIT PDE6G FRMD5 TMOD2 ZNF287 CRABP2 ERP27 SYT4 CHST2 ACE LIN7C WNK2 FAM167B MGAT5 TMEM51 ERI1 MSX2 GSG1 TSN CPZ CXCL1 TFEB DMP1 PABPN1 PSMB8 SH3BP4 ADAMTS15 BCL11B TRIM62 HOXB5 SYT12 APOBEC3B RGL2 GPAA1 CD163L1 BMP2 ZNF408 FBXO7 KRTCAP2 H4C12 FAABTP KCNQ5 ARMC3 SHMT1 NADSYN1 ZBTB25 ZNF552 KLHDC8B LTO1 WRN CEP68 HAS3 TAS2R10 VCAN SNX17 PRPF6 ZNF239 NGEF ATP6V0A2 GTF2A2 ZFP2 EIF3A UTP20 KRTAP13-4 REEP2 AP5M1 FAN1 DLG1 B3GNT5 KDF1 PAICS SDR16C5 SLC35H1 STEAP2 BSCL2 CEP97 SDC1 PROSER2 CST3 FSCN1 GRHL3 AAMDC ZNF215 DMRT1 CSTB MAGI2 NUSAP1 ABCC3 ADAMTS19 ACSS1 PRUNE2 BOLA1 ESF1 LPCAT2 NSFL1C KCNJ3 GPSM3 RFTN2 NTRK3 PCGF6 LCA5 TMED1 CD48 TNFAIP3 UBR7 ALOX5AP CASP1 RASSF6 BBC3 TNFSF4 ECHS1 AASS CBX4 SYNPO ZCCHC14 GTF2H2 BASP1 SYNJ2BP KLHL22 NHLH2 GABARAPL2 BHLHE22 RAB11FIP5 ZSCAN32 FXYD4 CHN1 TTR RAI14 CLPTM1L ZNF285 CHD1L EVA1C PBDC1 KLRC1 GPRC5C ITPKB DDX28 C12orf60 TPT1 TRPC5 ADAM17 LTBP4 CCR1 SRGAP1 NDUFC1 PTPRZ1 ACTN1 SLC16A5 SOWAHA MYCN FOXH1 FAM120B KCNE3 FGR FAM3B LDHB PAX3 RSPO1 PSMB10 GNAO1 NMU CYP8B1 FOXK2 NNMT PKP2 HTR7 KDELR3 TGM1 MYL2 PIGX KDM5C KTI12 LGR6 DDC CBR3 RBM26 ZNF273 MTARC2 UBXN10 PPM1B FOXN1 ZNF219 CXADR OTOP2 IL1RN AZGP1 ZNF10 DYM POLR2G PDIA5 DUSP8 FLOT2 RRAGB SLC33A1 CRYZ LILRA2 CLPB EFNA5 LIPG ABI1 KCNK12 CLDN1 TSPAN9 ACOX2 EPM2AIP1 PEX11A MYEF2 CNN3 KISS1R PARD6G NKX2-8 PHB1 SMS GYG2 CNTD1 FOXA2 ABCF2 RANBP2 SMAD7 RDM1 DEPP1 MICA PPP1R1A EIF3E HS3ST1 CD1B RBM10 GIMAP1 MRPL33 NRCAM GPR150 SH3YL1 ABTB3 ZNF398 SLC26A5 CTSL SH3BGRL2 EPHX2 CDC25B
Column: peerj-05-3385-s002.xlsx-methylation_change-Table_S2_Multi-dimensional_siganatures_for_gastric_cancer_methylation_alteration
Caption: 2,741 up-regulated that were differently expressed between paired gastric cancer and normal tissue samples (**Table S2**)  Multi-dimensional siganatures for gastric cancer  Click here for additional data file

Genes (34): FHIT ZNF217 CLCN4 LRRN3 WWOX GBX2 KLF5 KRAS EGFR CD44 FGFR2 ITGAV MYC POLH DYRK1A SMAD4 CCND1 CARS1 RBFOX1 NAALADL2 FLRT3 CCNE1 PTPRD GATA4 PRKN CDKN2A ERBB2 CCSER1 GATA6 BLM QRSL1 FOXC1 PTEN SOX9
Column: peerj-05-3385-s002.xlsx-Copy_number_alteration-Unnamed_6

Genes (19): DMD NEIL2 CPM KRIT1 CDKN1C PGM5 SLC25A4 AGAP1 PDE4D VEGFA SFN IQGAP1 PAPSS2 FGF4 POU5F1B MEX3C GMDS DNAI7 MID1
Column: peerj-05-3385-s002.xlsx-Copy_number_alteration-Unnamed_7

Genes (17): ELAC1 DNAH9 C6 CDK6 MAD2L1BP ATAD1 FGF19 CASP3 ARNT KCNQ1 LYZ WWC3 HMGN2 FTHL17 BAGE ZNF658 ETFRF1
Column: peerj-05-3385-s002.xlsx-Copy_number_alteration-Unnamed_8

Genes (13): C7 LTO1 HSPA13 MDM2 CTSK PEX1 GTPBP2 MAP2K4 NAP1L4 DCTD RPS6KA1 SPATA31A7 NGRN
Column: peerj-05-3385-s002.xlsx-Copy_number_alteration-Unnamed_9

Genes (14): YEATS4 CNTNAP3 ACSL1 CTSS C9 ACAT1 ARID1A SLC67A1 ZNF18 MRPS18A TPTE KLLN CRTC3 ANKIB1
Column: peerj-05-3385-s002.xlsx-Copy_number_alteration-Unnamed_10

Genes (13): GATAD1 CCT2 GPN2 XPO5 RBM11 TLE5 ARHGAP44 ACRV1 DAB2 ING2 ECM1 ANKRD20A1 ZNF774
Column: peerj-05-3385-s002.xlsx-Copy_number_alteration-Unnamed_11

Genes (13): BIRC2 ENSA FRS2 HS3ST3A1 RBM48 IRF2 AMH PHLDA2 PIGV ACTL6A GDPGP1 B2M FGF10
Column: peerj-05-3385-s002.xlsx-Copy_number_alteration-Unnamed_12

Genes (14): RSPH9 CPSF6 ATP5F1D AHSG CLDN22 FYB1 BIRC3 DHDDS TMEM252 SAMSN1 ELAC2 BUB1B TTLL13 MCL1
Column: peerj-05-3385-s002.xlsx-Copy_number_alteration-Unnamed_13

Genes (14): SERPINA3 ZDHHC18 APLP2 CDKN2AIP ZNG1E AZU1 GDNF SLC35E3 PI4KB BCHE MYOCD FAM133B BAGE5 CAPN3
Column: peerj-05-3385-s002.xlsx-Copy_number_alteration-Unnamed_14

Genes (11): BAGE4 NUP107 GHR PSMB4 APOA1 AP2M1 OSBPL5 AKT1 CIRBP CKMT1B LRRD1
Column: peerj-05-3385-s002.xlsx-Copy_number_alteration-Unnamed_15

Genes (11): HMGCS1 APOA4 BDKRB1 CYP19A1 CLCN2 BAGE3 LRP2BP CNN2 FOXD4L3 LRRC10 PSMD4
Column: peerj-05-3385-s002.xlsx-Copy_number_alteration-Unnamed_16

Genes (11): RFX5 STOX2 CRYGS DUT CSNK1G2 BDKRB2 MRGPRG APOC3 SHISA6 FOXD4L4 IL7R
Column: peerj-05-3385-s002.xlsx-Copy_number_alteration-Unnamed_17

Genes (8): RORC ARCN1 DAPK3 EPB42 LIFR DGKG CFAP97 CALM1
Column: peerj-05-3385-s002.xlsx-Copy_number_alteration-Unnamed_18

Genes (9): LIPI OXCT1 S100A10 DVL3 TRAPPC11 ATM CFD SERPINA6 FBN1
Column: peerj-05-3385-s002.xlsx-Copy_number_alteration-Unnamed_19

Genes (9): SPATA31A6 ECT2 S100A11 FGF7 FXYD2 FOXN3 ARID3A PRKAA1 CENPU
Column: peerj-05-3385-s002.xlsx-Copy_number_alteration-Unnamed_20

Genes (9): VPS72 PTGER4 GABPB1 POTED EEF2 WWC2 EHHADH CHGA CXCR5
Column: peerj-05-3385-s002.xlsx-Copy_number_alteration-Unnamed_21

Genes (8): CKB EFNA2 EIF4A2 RPL37 SNX25 GALK2 TCHH CASP1
Column: peerj-05-3385-s002.xlsx-Copy_number_alteration-Unnamed_22

Genes (7): CRIP1 GANC TUFT1 EIF4G1 ELANE CASP4 SELENOP
Column: peerj-05-3385-s002.xlsx-Copy_number_alteration-Unnamed_23

Genes (8): CASP5 SKP2 CRIP2 PIP5K1A EPHB3 ENPP6 GAMT GATM
Column: peerj-05-3385-s002.xlsx-Copy_number_alteration-Unnamed_24

Genes (7): GNA11 SLC1A3 CBL ANXA9 DIO2 GCHFR ETV5
Column: peerj-05-3385-s002.xlsx-Copy_number_alteration-Unnamed_25

Genes (8): SELENBP1 CD3D DIO3 MECOM RWDD4 ZBTB35 PDIA3 GNA15
Column: peerj-05-3385-s002.xlsx-Copy_number_alteration-Unnamed_26

Genes (9): PRIMPOL CD3E ADA DYNC1H1 OSMR GHSR HDC GNG7 PRPF3
Column: peerj-05-3385-s002.xlsx-Copy_number_alteration-Unnamed_27

Genes (9): MKNK2 CD3G EIF5 HRG ADRA1D SETDB1 NUP155 ANKRD37 ONECUT1
Column: peerj-05-3385-s002.xlsx-Copy_number_alteration-Unnamed_28

Genes (7): GPX4 KNG1 PAIP1 ITPKA JAG1 CHEK1 SV2A
Column: peerj-05-3385-s002.xlsx-Copy_number_alteration-Unnamed_29

Genes (9): HELT IVD AHCY MATK SF3B4 CRYAB EML1 NDUFB5 NNT
Column: peerj-05-3385-s002.xlsx-Copy_number_alteration-Unnamed_30

Genes (8): DDX6 TTC33 GALC GADD45B ASIP LTK SEMA6C CLDN11
Column: peerj-05-3385-s002.xlsx-Copy_number_alteration-Unnamed_31

Genes (8): GTF2A1 SERPINI1 DDX10 NFIC MTMR11 MAP1A NIPBL ATP5F1E
Column: peerj-05-3385-s002.xlsx-Copy_number_alteration-Unnamed_32

Genes (8): BRF1 OAZ1 AVP DLAT MLLT11 MFAP1 FBXO4 SERPINI2
Column: peerj-05-3385-s002.xlsx-Copy_number_alteration-Unnamed_33

Genes (8): DPAGT1 PIK3CA MYO5A BCL2L1 WDR70 POLR2E HSP90AA1 TDRKH
Column: peerj-05-3385-s002.xlsx-Copy_number_alteration-Unnamed_34

Genes (9): CELF3 BFSP1 PLCB2 MAP2K2 SPATA31A1 IFI27 PLD1 CCL28 DRD2
Column: peerj-05-3385-s002.xlsx-Copy_number_alteration-Unnamed_35

Genes (10): BMP2 POLR2H SPATA31A7 TMEM267 MAPK6 ETS1 VPS45 CLDN24 ITPK1 PRTN3
Column: peerj-05-3385-s002.xlsx-Copy_number_alteration-Unnamed_36

Genes (8): RAD51 FDX1 PRKCI BMP7 JAG2 POGZ CPLANE1 PTPRS
Column: peerj-05-3385-s002.xlsx-Copy_number_alteration-Unnamed_37

Genes (8): KLC1 FLI1 BPI RPRD2 CARD6 RPS15 SLC12A1 PSMD2
Column: peerj-05-3385-s002.xlsx-Copy_number_alteration-Unnamed_38

Genes (9): SGTA LMBRD2 SLC37A4 RFC4 SORD CA14 MARK3 ENTPD6 ZNG1F
Column: peerj-05-3385-s002.xlsx-Copy_number_alteration-Unnamed_39

Genes (8): MROH2B ATXN3 CD40 SPINT1 GRIA4 SPATA31A1 SH3GL1 TMOD4
Column: peerj-05-3385-s002.xlsx-Copy_number_alteration-Unnamed_40

Genes (8): SRP14 EGFLAM STK11 GRIK4 CDC25B NDUFB1 CERS2 TRA2B
Column: peerj-05-3385-s002.xlsx-Copy_number_alteration-Unnamed_41

Genes (9): FOXD4L6 TBXA2R NADK2 SI GUCY1A2 SERPINA5 THBS1 APH1A CDH4
Column: peerj-05-3385-s002.xlsx-Copy_number_alteration-Unnamed_42

Genes (9): SERPINA1 TP53BP1 ST6GAL1 FOXD4L5 TCF3 H2AX PLEKHO1 UGT3A1 CEBPB
Column: peerj-05-3385-s002.xlsx-Copy_number_alteration-Unnamed_43

Genes (8): CENPB OAZ3 CAPSL SERPINA4 THOP1 TYRO3 HMBS SKIL
Column: peerj-05-3385-s002.xlsx-Copy_number_alteration-Unnamed_44

Genes (7): TLE2 HSPA8 MRPS21 PPP2R5C SLC2A2 SLC30A4 CHGB
Column: peerj-05-3385-s002.xlsx-Copy_number_alteration-Unnamed_45

Genes (9): UGT3A2 SOX2 HSPB2 EIF3J LGMN SPATA31A3 SF3A2 ADAMTSL4 CHRNA4
Column: peerj-05-3385-s002.xlsx-Copy_number_alteration-Unnamed_46

Genes (8): JMJD7-PLA2G4B SPATA31A5 S1PR4 C1orf56 HTR3A NIM1K PSMC1 COL9A3
Column: peerj-05-3385-s002.xlsx-Copy_number_alteration-Unnamed_47

Genes (8): AP3D1 GOLPH3L RANBP3L SNAP23 CSE1L MOK IL10RA THPO
Column: peerj-05-3385-s002.xlsx-Copy_number_alteration-Unnamed_48

Genes (9): CNTNAP3B RICTOR APBA3 MINDY1 CSNK2A1 USP8 SEL1L IL18 SEC62
Column: peerj-05-3385-s002.xlsx-Copy_number_alteration-Unnamed_49

Genes (8): CST1 MED16 STT3A SLC28A2 CDC42SE1 FXR1 TNFAIP2 RIMOC1
Column: peerj-05-3385-s002.xlsx-Copy_number_alteration-Unnamed_50

Genes (8): CHAF1A COPS2 CHRD OTUD7B PLCXD3 CST2 TRAF3 KCNJ1
Column: peerj-05-3385-s002.xlsx-Copy_number_alteration-Unnamed_51

Genes (8): KCNJ5 TNFSF10 CGN TSHR C5orf34 EBI3 TGM5 CST3
Column: peerj-05-3385-s002.xlsx-Copy_number_alteration-Unnamed_52

Genes (8): ANXA2R ZNF687 CST4 PPIP5K1 EIF2B5 PLIN3 VRK1 VWA5A
Column: peerj-05-3385-s002.xlsx-Copy_number_alteration-Unnamed_53

Genes (7): PRUNE1 MCAM USP13 SECISBP2L APC2 CST5 WARS1
Column: peerj-05-3385-s002.xlsx-Copy_number_alteration-Unnamed_54

Genes (7): LCMT2 KMT2A CSTF1 XRCC3 ABCA7 MAP3K13 MRPL9
Column: peerj-05-3385-s002.xlsx-Copy_number_alteration-Unnamed_55

Genes (7): HMG20B SCNM1 CTSZ ADIPOQ MMP1 BCL2L10 YY1
Column: peerj-05-3385-s002.xlsx-Copy_number_alteration-Unnamed_56

Genes (7): RASGRP1 SEMA6B ECE2 TIPE2 MMP3 GPR68 CYP24A1
Column: peerj-05-3385-s002.xlsx-Copy_number_alteration-Unnamed_57

Genes (8): SERF2 C1orf54 MMP7 ABCC5 UQCR11 CCDC152 DNMT3B TCL1A
Column: peerj-05-3385-s002.xlsx-Copy_number_alteration-Unnamed_58

Genes (7): SBNO2 ALG3 GPR65 MMP8 TARS2 GNB5 E2F1
Column: peerj-05-3385-s002.xlsx-Copy_number_alteration-Unnamed_59

Genes (6): KCNMB2 MMP10 KDM4B SNX27 EDN3 ARPP19
Column: peerj-05-3385-s002.xlsx-Copy_number_alteration-Unnamed_60

Genes (7): ANP32E ZFR2 DLK1 IGF2BP2 SLC27A2 MMP12 EEF1A2
Column: peerj-05-3385-s002.xlsx-Copy_number_alteration-Unnamed_61

Genes (7): EPB41L1 PIP5K1C PDCD10 MMP13 CCNK HORMAD1 GPR176
Column: peerj-05-3385-s002.xlsx-Copy_number_alteration-Unnamed_62

Genes (6): ARHGAP45 MTA1 SLITRK3 THEM4 NCAM1 EYA2
Column: peerj-05-3385-s002.xlsx-Copy_number_alteration-Unnamed_63

Genes (7): NFRKB NLGN1 TIMM13 GABPB2 RPS6KA5 FKBP1A OIP5
Column: peerj-05-3385-s002.xlsx-Copy_number_alteration-Unnamed_64

Genes (7): DAZAP1 TNIK NNMT TRIP11 TCHHL1 BAHD1 FOXS1
Column: peerj-05-3385-s002.xlsx-Copy_number_alteration-Unnamed_65

Genes (6): MCF2L2 CEP152 NPAT GGT7 RPTN BAG5
Column: peerj-05-3385-s002.xlsx-Copy_number_alteration-Unnamed_66

Genes (7): MAPKBP1 NRGN ATP5MJ GHRH TJP3 ATP11B CIART
Column: peerj-05-3385-s002.xlsx-Copy_number_alteration-Unnamed_67

Genes (7): BNIPL CDC42BPB OPCML NMRK2 GNAS RTF1 VPS8
Column: peerj-05-3385-s002.xlsx-Copy_number_alteration-Unnamed_68

Genes (7): RIIAD1 GNRH2 UHRF1 TCL1B GPR160 MGA PAFAH1B2
Column: peerj-05-3385-s002.xlsx-Copy_number_alteration-Unnamed_69

Genes (6): FETUB NPBWR2 PGR THEM5 DMXL2 SLC39A3
Column: peerj-05-3385-s002.xlsx-Copy_number_alteration-Unnamed_70

Genes (7): TECPR2 LAMP3 POU2AF1 ZBTB7A GSS VPS39 LINGO4
Column: peerj-05-3385-s002.xlsx-Copy_number_alteration-Unnamed_71

Genes (7): LYSMD1 GOLGA5 AP4E1 HCK PPP2R1B KCNMB3 FZR1
Column: peerj-05-3385-s002.xlsx-Copy_number_alteration-Unnamed_72

Genes (6): FOXA2 SIRT6 FBLN5 PTS GOLIM4 CCNDBP1
Column: peerj-05-3385-s002.xlsx-Copy_number_alteration-Unnamed_73

Genes (6): HNF4A PIAS4 NECTIN1 SIVA1 EID1 ZNF639
Column: peerj-05-3385-s002.xlsx-Copy_number_alteration-Unnamed_74

Genes (7): LSM7 HYPK C2CD4D PEX5L CYP46A1 RDX ID1
Column: peerj-05-3385-s002.xlsx-Copy_number_alteration-Unnamed_75

Genes (6): TMEM87A PAPOLA MBD3 IDH3B RPS25 DNAJB11
Column: peerj-05-3385-s002.xlsx-Copy_number_alteration-Unnamed_76

Genes (7): RPAP1 PCSK4 PTPN21 SC5D TNFAIP8L2-SCNM1 DCUN1D1 INSM1
Column: peerj-05-3385-s002.xlsx-Copy_number_alteration-Unnamed_77

Genes (6): RCOR1 BLOC1S6 SCN2B EIF6 KLHL24 FAM174C
Column: peerj-05-3385-s002.xlsx-Copy_number_alteration-Unnamed_78

Genes (6): ITPA RPUSD2 TBCCD1 SCN4B PLEKHJ1 PACS2
Column: peerj-05-3385-s002.xlsx-Copy_number_alteration-Unnamed_79

Genes (6): KCNB1 ABCF3 SDHD FEM1A PPP1R13B TUBGCP4
Column: peerj-05-3385-s002.xlsx-Copy_number_alteration-Unnamed_80

Genes (6): ST3GAL4 KCNG1 SCG3 STAP2 PARL DICER1
Column: peerj-05-3385-s002.xlsx-Copy_number_alteration-Unnamed_81

Genes (6): TMOD3 MFN1 KCNQ2 FLRT2 SLN BTBD2
Column: peerj-05-3385-s002.xlsx-Copy_number_alteration-Unnamed_82

Genes (6): KIF26A SORL1 TMOD2 YEATS2 KCNS1 YJU2
Column: peerj-05-3385-s002.xlsx-Copy_number_alteration-Unnamed_83

Genes (6): SRPRA MYDGF LYSET LAMA5 EHD4 MYNN
Column: peerj-05-3385-s002.xlsx-Copy_number_alteration-Unnamed_84

Genes (5): ST14 NCLN EIF5A2 DUOX2 LBP
Column: peerj-05-3385-s002.xlsx-Copy_number_alteration-Unnamed_85

Genes (5): MYEF2 MCCC1 SPPL2B MC3R TAGLN
Column: peerj-05-3385-s002.xlsx-Copy_number_alteration-Unnamed_86

Genes (6): SHD MMP9 NDUFAF1 TECTA MRPL47 GPR132
Column: peerj-05-3385-s002.xlsx-Copy_number_alteration-Unnamed_87

Genes (6): MYBL2 SERPINA10 NCEH1 THY1 NUSAP1 WDR18
Column: peerj-05-3385-s002.xlsx-Copy_number_alteration-Unnamed_88

Genes (6): MYT1 GLRX5 SPTBN5 SLC7A14 REXO1 TRPC6
Column: peerj-05-3385-s002.xlsx-Copy_number_alteration-Unnamed_89

Genes (6): SENP2 EVL ZNF77 NFATC2 UPK2 CTDSPL2
Column: peerj-05-3385-s002.xlsx-Copy_number_alteration-Unnamed_90

Genes (6): NKX2-2 ZBTB16 DUOX1 GNB4 GSKIP CACTIN
Column: peerj-05-3385-s002.xlsx-Copy_number_alteration-Unnamed_91

Genes (6): CINP NNAT ZNF202 MAGEF1 CELF5 DLL4
Column: peerj-05-3385-s002.xlsx-Copy_number_alteration-Unnamed_92

Genes (6): INO80 NTSR1 CUL5 ASB2 FSD1 ZMAT3
Column: peerj-05-3385-s002.xlsx-Copy_number_alteration-Unnamed_93

Genes (6): TRPM7 CPSF2 TLE6 OPRL1 BARX2 FNDC3B
Column: peerj-05-3385-s002.xlsx-Copy_number_alteration-Unnamed_94

Genes (6): OXT PLPPR3 ZPR1 PPP1R14D TBL1XR1 KCNK10
Column: peerj-05-3385-s002.xlsx-Copy_number_alteration-Unnamed_95

Genes (5): ZBBX PAX1 ZNF556 CDCA4 USP2
Column: peerj-05-3385-s002.xlsx-Copy_number_alteration-Unnamed_96

Genes (6): PCK1 PCSK7 NRDE2 UBXN6 LRRC31 HAUS2
Column: peerj-05-3385-s002.xlsx-Copy_number_alteration-Unnamed_97

Genes (6): PCNA HTR3B ATG2B MAP6D1 ABHD17A RMDN3
Column: peerj-05-3385-s002.xlsx-Copy_number_alteration-Unnamed_98

Genes (6): PCSK2 DOHH ZW10 DNAJC17 UBR7 PHC3
Column: peerj-05-3385-s002.xlsx-Copy_number_alteration-Unnamed_99

Genes (5): SPATA16 MMP20 KLF16 MYO5C PDYN
Column: peerj-05-3385-s002.xlsx-Copy_number_alteration-Unnamed_100

Genes (6): DOT1L UBE4A B3GNT5 ATOSA PFDN4 PPP4R3A
Column: peerj-05-3385-s002.xlsx-Copy_number_alteration-Unnamed_101

Genes (6): KISS1R EI24 PI3 PAK6 BTBD7 ACTRT3
Column: peerj-05-3385-s002.xlsx-Copy_number_alteration-Unnamed_102

Genes (6): PLAGL2 FEZ1 TDP1 KLHL6 DTWD1 CREB3L3
Column: peerj-05-3385-s002.xlsx-Copy_number_alteration-Unnamed_103

Genes (6): HDGFL2 VWA5B2 ZNF839 KNL1 ARHGAP32 PLCB4
Column: peerj-05-3385-s002.xlsx-Copy_number_alteration-Unnamed_104

Genes (6): TMEM41A PLCG1 LMNB2 STARD9 C2CD2L SPATA7
Column: peerj-05-3385-s002.xlsx-Copy_number_alteration-Unnamed_105

Genes (5): PLTP VPS18 RAX2 RBM7 KCNK13
Column: peerj-05-3385-s002.xlsx-Copy_number_alteration-Unnamed_106

Genes (5): MPZL2 C14orf132 CTSA SQOR CAMK2N2
Column: peerj-05-3385-s002.xlsx-Copy_number_alteration-Unnamed_107

Genes (6): MPND YAP1 PPP1R3D DDX24 ZNF106 DNAJC19
Column: peerj-05-3385-s002.xlsx-Copy_number_alteration-Unnamed_108

Genes (6): HYOU1 ATCAY FAM131A PRNP AFG2B UNC79
Column: peerj-05-3385-s002.xlsx-Copy_number_alteration-Unnamed_109

Genes (6): BEGAIN CHAC1 TTC14 ATP5MG MIDN PSMA7
Column: peerj-05-3385-s002.xlsx-Copy_number_alteration-Unnamed_110

Genes (6): DPP9 PTGIS ATP8B4 ADAMTS8 WDR49 PPP4R4
Column: peerj-05-3385-s002.xlsx-Copy_number_alteration-Unnamed_111

Genes (6): LRRC34 R3HDM4 MOAP1 PTK6 WDR76 TREH
Column: peerj-05-3385-s002.xlsx-Copy_number_alteration-Unnamed_112

Genes (5): PTPN1 TMEM62 TMEM259 CEP164 HTR3C
Column: peerj-05-3385-s002.xlsx-Copy_number_alteration-Unnamed_113

Genes (6): IGSF9B INF2 LIPH SEMA6D REEP6 PTPRA
Column: peerj-05-3385-s002.xlsx-Copy_number_alteration-Unnamed_114

Genes (6): PYGB IZUMO4 EXPH5 HTR3D BCL11B SPG11
Column: peerj-05-3385-s002.xlsx-Copy_number_alteration-Unnamed_115

Genes (6): SCAMP4 PHLDB1 RBL1 OTUB2 ELL3 RPL22L1
Column: peerj-05-3385-s002.xlsx-Copy_number_alteration-Unnamed_116

Genes (5): COXFA4L3 ADAT3 ZFYVE21 SIK2 RPN2
Column: peerj-05-3385-s002.xlsx-Copy_number_alteration-Unnamed_117

Genes (5): SPPL2A NAALADL2 RPS21 NCAPD3 ZNF554
Column: peerj-05-3385-s002.xlsx-Copy_number_alteration-Unnamed_118

Genes (6): RRBP1 ARHGEF12 WDR25 ZFYVE19 HTR3E GRIN3B
Column: peerj-05-3385-s002.xlsx-Copy_number_alteration-Unnamed_119

Genes (6): SDC4 FRMD5 SYNE3 SIK3 C3orf70 MRPL54
Column: peerj-05-3385-s002.xlsx-Copy_number_alteration-Unnamed_120

Genes (6): LRG1 CLMN DISP2 VSIG2 SEMG1 CCDC39
Column: peerj-05-3385-s002.xlsx-Copy_number_alteration-Unnamed_121

Genes (5): CCDC32 CATSPERB SEMG2 TMIGD2 BACE1
Column: peerj-05-3385-s002.xlsx-Copy_number_alteration-Unnamed_122

Genes (6): ZC3H14 KNSTRN SRSF6 TRIM29 TIPE1 LRRIQ4
Column: peerj-05-3385-s002.xlsx-Copy_number_alteration-Unnamed_123

Genes (6): BMF RIN3 SLPI ZNF57 CADM1 SAMD7
Column: peerj-05-3385-s002.xlsx-Copy_number_alteration-Unnamed_124

Genes (5): SHF DGLUCY SIGLEC1 POU2F3 JSRP1
Column: peerj-05-3385-s002.xlsx-Copy_number_alteration-Unnamed_125

Genes (5): TMEM121 SNAI1 MOB3A DUOXA1 HINFP
Column: peerj-05-3385-s002.xlsx-Copy_number_alteration-Unnamed_126

Genes (6): MFSD12 AMN REXO2 CHST14 SNAP25 TMEM212
Column: peerj-05-3385-s002.xlsx-Copy_number_alteration-Unnamed_127

Genes (5): SNRPB2 OR8B8 SETD3 TGM7 PLK5
Column: peerj-05-3385-s002.xlsx-Copy_number_alteration-Unnamed_129

Genes (5): SNTA1 COA8 CATSPER2 OR8G1 TICAM1
Column: peerj-05-3385-s002.xlsx-Copy_number_alteration-Unnamed_130

Genes (5): OR8B2 C19orf25 SPAG4 GON7 PLA2G4E
Column: peerj-05-3385-s002.xlsx-Copy_number_alteration-Unnamed_132

Genes (5): SRC TRIM69 ATP8B3 ACAD8 STON2
Column: peerj-05-3385-s002.xlsx-Copy_number_alteration-Unnamed_133

Genes (5): TERB2 SRMS FAM181A B3GAT1 DIRAS1
Column: peerj-05-3385-s002.xlsx-Copy_number_alteration-Unnamed_134

Genes (5): ANKRD24 TMCO5A STAU1 ZBTB44 EFCAB11
Column: peerj-05-3385-s002.xlsx-Copy_number_alteration-Unnamed_136

Genes (5): ZSCAN29 THYN1 STK4 EXOC3L4 CBARP
Column: peerj-05-3385-s002.xlsx-Copy_number_alteration-Unnamed_137

Genes (5): CDAN1 SMIM24 NTM TAF4 AHNAK2
Column: peerj-05-3385-s002.xlsx-Copy_number_alteration-Unnamed_139

Genes (5): TDRD9 TCF15 ADAMTSL5 SPRED1 SIDT2
Column: peerj-05-3385-s002.xlsx-Copy_number_alteration-Unnamed_141

Genes (5): TRAPPC4 TFAP2C ANKRD9 TMPRSS9 MAPDA
Column: peerj-05-3385-s002.xlsx-Copy_number_alteration-Unnamed_142

Genes (5): AK7 SPA17 EXD1 TGM2 NDUFS7
Column: peerj-05-3385-s002.xlsx-Copy_number_alteration-Unnamed_143

Genes (5): TGM3 IFI27L1 FSIP1 PEAK3 FXYD6
Column: peerj-05-3385-s002.xlsx-Copy_number_alteration-Unnamed_144

Genes (5): CNTN5 THBD CLBA1 ONECUT3 RHOV
Column: peerj-05-3385-s002.xlsx-Copy_number_alteration-Unnamed_145

Genes (5): FAM227B SIAE TNNC2 MEX3D PLD4
Column: peerj-05-3385-s002.xlsx-Copy_number_alteration-Unnamed_146

Genes (5): SLC35F2 TC2N PLIN5 PLA2G4F UBE2V1
Column: peerj-05-3385-s002.xlsx-Copy_number_alteration-Unnamed_149

Genes (5): RAB39A SLC24A4 YWHAB LINGO3 LRRC57
Column: peerj-05-3385-s002.xlsx-Copy_number_alteration-Unnamed_150

Genes (211): KCNQ5 TMEM100 GREM2 TAC1 JPH2 ARMCX1 RAB6B GPM6B BCL7A ZNF217 EXO1 CAPN15 LIMK1 PKIA PTPRU SHMT2 RGMA ELL2 MYO10 ERBB3 PID1 GPM6A TGFBR3 SLC25A4 RGS19 KLF4 KAT2B SYN2 TET3 TGIF1 STC1 RNF217 PPP2R3A PDE7A PBX1 SYNM CAMK2N1 DNER CNR1 MARCKSL1 FJX1 RGMB SNPH HOXA9 GHR SLITRK5 CNTFR SNRPD1 NOVA1 ID4 BMPER ETS1 FOXP2 NXPH4 HOXC8 PRKAA2 MAPK4 USP31 MAMDC2 CBFB ETV5 ADRB2 VLDLR PCDH9 HOXB9 EZH2 CIT RUNX1 DMD PPP1R9B NEXMIF KLHL17 PTPRJ CLIP4 DTNA ARC TUB PDK4 SOX11 MAF SYT4 DUSP4 CITED2 GRIA4 SATB2 HOXC10 CDK6 ARHGEF26 NR3C2 SP8 MORC4 GCNT4 NEGR1 TEF RBPMS2 E2F7 TLX3 TPM3 MYEF2 RGS2 TSC22D3 SLC1A5 PMEPA1 ABL2 CHD7 FOXF2 ANK2 COL5A1 SPART SLC2A12 RPRM CFL2 FOXC1 ABLIM2 LRRC8B NPTX1 ANKRD29 C1QL1 SOX21 FMN2 SCARA3 PCDH19 PCOLCE2 ABHD17C SOX4 FSCN1 NCAM1 SOSTDC1 AP1S3 RASAL2 SLC6A6 TNS3 TMPO COL1A1 KLF9 CCDC152 ZBTB33 RCE1 ZC3H3 KIT TSPAN7 HMGA2 ADGRG1 CELSR3 CBX4 SORBS2 ENTREP2 ERBB4 SRC RORB INA FMNL2 RELN TCF3 SLC39A10 CELF2 CARMIL1 ADAMTSL3 SBK1 TNFRSF10B HIP1R H2AX EFNA1 NEFL REEP1 FOXP4 P3H2 NTN1 SLC35F3 EFNA3 PTBP3 USP2 NR3C1 CROT CYBRD1 FRMPD4 FBXL19 CBX7 KLF15 PRKX WNT5A MAP7D2 SINHCAF MAPT CPEB1 OSR2 TFAP2A NEFM FUT4 HOXC13 ZDHHC9 PTBP1 DIXDC1 SSBP2 NOTCH1 ZNF618 RTKN SH3KBP1 MRGBP PRKAR2B BTG2 ZNF662 SIX4 MAP7 ABRACL PRIMA1 HDGF SRGAP1 NSG1 MSI2 DUSP1
Column: peerj-05-3385-s003.xlsx-miRNA_control-Table_S3_Candidate_genes_controlled_by_microRNA
Caption: regarded as genes under different regulatory controls and taken as candidate genes (Fig. 3B, **Table S3**)  Three groups of candidate genes  Click here for additional data file

Genes (87): ANOS1 KCNE3 CD276 CHL1 LRRC8E CCR1 SRGAP1 FOXH1 MRGPRX2 TEAD4 HOXA13 ZNF239 ACOX2 SHOX2 PDX1 ABCC3 LAIR1 NUSAP1 CDCP1 MATN3 ZNF696 RAI14 MEN1 PKP2 GPRIN1 NECTIN2 FSCN1 RORB TYMS FRMD5 RDH8 SLC12A7 CBX4 MCM2 PKIA EPHB2 PAICS CCNJ SYT4 BCL11B SP8 CLDN1 SIX1 HTR7 GPR176 GAS2L3 XIRP1 HLX BBC3 EMX1 ERBB3 KCNQ5 PTF1A MND1 LIPG PRKDC ONECUT2 KRT36 PLXND1 UTP20 FANCC TNFSF13B CTSV CPZ WNT8B ERI1 NMU CIT CDX2 TFRC TNFRSF4 CXCL1 FOXE3 NUP107 CDC25B CENPU MSX2 STAC3 LEF1 TNFRSF1B AMH GNAO1 CCDC138 DYNLRB2 MYEF2 GAMT FAM167B
Column: peerj-05-3385-s003.xlsx-methylation_control-Table_S3_Candidate_genes_controlled_by_methylation
Caption: regarded as genes under different regulatory controls and taken as candidate genes (Fig. 3B, **Table S3**)  Three groups of candidate genes  Click here for additional data file

Genes (93): CTSS OSMR ALG3 CDK6 CGN CCND1 SKP2 GNG7 JPH2 DIRAS1 C14orf132 CDH22 XPO5 RIMS4 BLM CLMP ECE2 ZNF217 TMCO5A KCNB1 CCNE1 MYEF2 ARHGAP20 NUP107 PLIN4 IGF2BP2 FAM181A NXPE4 PCSK2 CRYAB C9 SLC25A4 NCAM1 CFD FYB1 GRIA4 GAMT NCEH1 DMD MYOCD POU5F1B NUP155 PKNOX2 MMP27 ANP32E ZFR2 EEF1A2 LRRIQ4 CCN5 NEIL2 PLIN5 SNPH PRKN ENPP6 PAK5 CKB TMEM267 SHISA6 CCT2 C5orf34 C2CD4D ECT2 TIPE3 USP2 ATCAY SLC24A5 RFC4 MYL9 KNG1 NMRK2 PRIMA1 SCN2B EGFLAM ADAM33 PGM5 PTPRS CAMK2N2 CHGB PGR TMEM25 DIXDC1 HSPB2 LAMP3 FGF19 CLCN2 ETV5 SLC1A3 ZBTB16 ASB2 OPCML TMEM252 SCG3 HDC
Column: peerj-05-3385-s003.xlsx-CNA_control-Table_S3_Candidate_genes_controlled_by_copy_number_alteration
Caption: regarded as genes under different regulatory controls and taken as candidate genes (Fig. 3B, **Table S3**)  Three groups of candidate genes  Click here for additional data file

Genes (10): SRC CDK2 KAT2B CDK6 CDK1 PML SMARCA4 UBE2I CCNA2 PCNA
Column: peerj-05-3385-s004.xlsx-Sheet1-Table_S4_Degree_distribution_of_genes_in_the_three_networks_top_10
Caption: each network, we calculated the parameters of degree, betweenness, and closeness for each node (**Table S4**)  Degree, betweenness, and closeness distribution of genes in the three networks (top 10)  Click here for additional data file

Genes (10): CDC7 MCM4 CDK1 PCNA CDK2 MCM2 PRKDC MCM7 MCM3 MCM5
Column: peerj-05-3385-s004.xlsx-Sheet1-Unnamed_3

Genes (11): BLM CDK6 CCNE1 PRKN PCNA CDK2 CDK1 RAD51 PLK1 CCNA2 HSP90AB1
Column: peerj-05-3385-s004.xlsx-Sheet1-Unnamed_5

Genes (10): CDK1 SMARCA4 TCF3 CDK2 UBE2I SRC KAT2B PCNA NR3C1 SH3KBP1
Column: peerj-05-3385-s004.xlsx-Sheet2-Table_S4_Betweennes_and_closeness_distribution_of_genes_in_the_three_networks_top_10

Genes (10): KAT2B NR3C1 UBE2I SRC CCND1 PCNA CCNA2 CDK2 TRIM28 CDK1
Column: peerj-05-3385-s004.xlsx-Sheet2-Unnamed_2

Genes (10): UBE2I CDK2 PRKDC SRC STAT1 CDK1 PCNA CDC7 KAT2B NOC4L
Column: peerj-05-3385-s004.xlsx-Sheet2-Unnamed_3

Genes (10): PRKDC CHEK1 PCNA CDC7 MCM2 CDKN2A KAT2B CDK2 CHEK2 CDK1
Column: peerj-05-3385-s004.xlsx-Sheet2-Unnamed_4

Genes (10): CDK1 PLAUR PRKN UBE2I PCNA HSP90AB1 WDHD1 BLM LRRK2 CDK2
Column: peerj-05-3385-s004.xlsx-Sheet2-Unnamed_5

Genes (10): CDK2 CCND1 PCNA UBE2I KAT2B CCNA2 CCNA1 CDK1 HSP90AB1 CCNE1
Column: peerj-05-3385-s004.xlsx-Sheet2-Unnamed_6

Paper: PMC5463969
